Paper: PMC10716774
Gene lists read by software from the paper's tables and supplementary files (Rummagene). Names were converted to human gene symbols, whatever the organism studied; row order is not kept.

Column: main.nxml--Substrate
Caption: to a regulatory kinase that has not been associated with the site in PhosphoSitePlus (**Table 3**)  Examples of kinases for phosphorylation sites not curated in PhosphoSitePlus but extracted by IDPpubAFDNMTDHPRC1PPP1R1BZNF148KIF1ANOS1G6PDIKZF1APPNPM1
Genes (11): PPP1R1B IKZF1 KIF1A G6PD APP NPM1 ZNF148 PRC1 NOS1 AFDN MTDH
